Paper: PMC7823747
Gene lists read by software from the paper's tables and supplementary files (Rummagene). Names were converted to human gene symbols, whatever the organism studied; row order is not kept.

Column: jpm-11-00020.nxml--Gene_or_Nearby_Genomic_Region
Caption: χ2 probability test. Therein, we found that the consuming significance probability level was 0.05 (**Table 1**)  The data obtained for 78 pre-selectedsingle-nucleotide polymorphisms(SNPs) [25,26,27,28,29,30,31,32,33,34,35,36,37,38,39,40,41,42,43,44,45,46,47,48,49,50,51,52,53,54,55,56,57,58,59,60] in patient groups with advanced and lowered target apremilast therapy clinical outcomes. SNP with statistically significant differences are labeled with a star *. The population was from European origin and were healthy. The“1000 Genomes” project is shown for referenceIL1A, IL1BIL1BIL1B 2KB upstreamIL1B 500B downstreamIL2 2KB upstreamIL2IL-6IL10 2KB upstreamIL10RAnoncoding (IL-12B)IL13, IL4IL4 2KB upstreamIL13 3′UTRIL17AIL17A 2KB upstreamIL-17FIL17RA: 2KB upstreamIL22IL22 2kb upstreamIL23R 500B downstreamIL23RIL-23RIL28RATYK2PDE3A-SLC01C1PDE4D (PART1)PDE4DTNFaTNF 2KB upstreamTNFAIP3STAT1STAT2STAT3STAT4NFkB1NF-kB1ANFkB1ARELRNF114ZNF313REV3LIFNGCAST, ERAP1HLA-CNOS2CYP3A5TSC1FBXL19KCNH7ANXA6HCP5COG6SDC4RPS26NONELCE3DLOC105376976LOC107984144
Genes (9): IL2 IL4 IL22 IL13 IL1B IL10 IL17A IL23R TNF
